Paper: PMC6185985 (part 6 of 7)
Source: Rummagene, which extracts columns of genes from supplementary tables. Genes are given as human symbols even where the study used another organism, and not in the table's order.

Column: 41467_2018_6498_MOESM7_ESM.xlsx-Sheet1-Unnamed_379
Caption: (Supplementary Table 2) to identify gene-set signatures representing highly expressed cell-type-specific genes (Supplementary data **4**)  Supplementary Data 4
Genes (7): SGCD, SMC2, THEM6, ELAVL4, ABCB1, TRAM1, SQSTM1

Column: 41467_2018_6498_MOESM7_ESM.xlsx-Sheet1-Unnamed_380
Caption: (Supplementary Table 2) to identify gene-set signatures representing highly expressed cell-type-specific genes (Supplementary data **4**)  Supplementary Data 4
Genes (7): GSTM5, DENND5B, KLF13, ZNF382, TACC1, WIPI1, PVR

Column: 41467_2018_6498_MOESM7_ESM.xlsx-Sheet1-Unnamed_381
Caption: (Supplementary Table 2) to identify gene-set signatures representing highly expressed cell-type-specific genes (Supplementary data **4**)  Supplementary Data 4
Genes (7): ASB4, NR3C1, MACF1, CDR2L, IVNS1ABP, HSPA4L, SRM

Column: 41467_2018_6498_MOESM7_ESM.xlsx-Sheet1-Unnamed_382
Caption: (Supplementary Table 2) to identify gene-set signatures representing highly expressed cell-type-specific genes (Supplementary data **4**)  Supplementary Data 4
Genes (7): SLC9A7, APLP2, PLSCR1, GPRIN1, VMA21, PTPN12, SUSD6

Column: 41467_2018_6498_MOESM7_ESM.xlsx-Sheet1-Unnamed_383
Caption: (Supplementary Table 2) to identify gene-set signatures representing highly expressed cell-type-specific genes (Supplementary data **4**)  Supplementary Data 4
Genes (7): SPAG16, RAB27B, PITRM1, RORA, CES2, SACS, MAPK4

Column: 41467_2018_6498_MOESM7_ESM.xlsx-Sheet1-Unnamed_384
Caption: (Supplementary Table 2) to identify gene-set signatures representing highly expressed cell-type-specific genes (Supplementary data **4**)  Supplementary Data 4
Genes (7): JADE1, SRD5A3, RNF19A, CD276, NAPA, DNAJA4, ZNF439

Column: 41467_2018_6498_MOESM7_ESM.xlsx-Sheet1-Unnamed_385
Caption: (Supplementary Table 2) to identify gene-set signatures representing highly expressed cell-type-specific genes (Supplementary data **4**)  Supplementary Data 4
Genes (7): RAB3D, TUBA1B, TCEAL2, CMTM5, GMNN, MAP4K4, UBL3

Column: 41467_2018_6498_MOESM7_ESM.xlsx-Sheet1-Unnamed_386
Caption: (Supplementary Table 2) to identify gene-set signatures representing highly expressed cell-type-specific genes (Supplementary data **4**)  Supplementary Data 4
Genes (7): MYO1D, ARID5B, PLEKHO1, CD63, LIF, LIMA1, ITM2B

Column: 41467_2018_6498_MOESM7_ESM.xlsx-Sheet1-Unnamed_387
Caption: (Supplementary Table 2) to identify gene-set signatures representing highly expressed cell-type-specific genes (Supplementary data **4**)  Supplementary Data 4
Genes (6): ZRSR2, SIX2, RUNDC3A, SLC39A14, TGFBR2, MYCBP2

Column: 41467_2018_6498_MOESM7_ESM.xlsx-Sheet1-Unnamed_388
Caption: (Supplementary Table 2) to identify gene-set signatures representing highly expressed cell-type-specific genes (Supplementary data **4**)  Supplementary Data 4
Genes (7): PDE3A, SMAP2, KLHDC8A, HDHD3, FAM135A, SGK2, TNC

Column: 41467_2018_6498_MOESM7_ESM.xlsx-Sheet1-Unnamed_389
Caption: (Supplementary Table 2) to identify gene-set signatures representing highly expressed cell-type-specific genes (Supplementary data **4**)  Supplementary Data 4
Genes (7): LGALS9, GRSF1, NFIX, EDIL3, TMED8, SEMA5A, C1R

Column: 41467_2018_6498_MOESM7_ESM.xlsx-Sheet1-Unnamed_390
Caption: (Supplementary Table 2) to identify gene-set signatures representing highly expressed cell-type-specific genes (Supplementary data **4**)  Supplementary Data 4
Genes (6): PFN2, WIPF1, MOB3B, RPL37A, IFIH1, BCKDHB

Column: 41467_2018_6498_MOESM7_ESM.xlsx-Sheet1-Unnamed_391
Caption: (Supplementary Table 2) to identify gene-set signatures representing highly expressed cell-type-specific genes (Supplementary data **4**)  Supplementary Data 4
Genes (7): ENPP5, USP53, CLDN23, ATXN1, UTS2, FADS2, TCEAL3

Column: 41467_2018_6498_MOESM7_ESM.xlsx-Sheet1-Unnamed_392
Caption: (Supplementary Table 2) to identify gene-set signatures representing highly expressed cell-type-specific genes (Supplementary data **4**)  Supplementary Data 4
Genes (7): HLA-A, CFAP418, COBLL1, NGFR, EIF2S3, CNRIP1, HBEGF

Column: 41467_2018_6498_MOESM7_ESM.xlsx-Sheet1-Unnamed_393
Caption: (Supplementary Table 2) to identify gene-set signatures representing highly expressed cell-type-specific genes (Supplementary data **4**)  Supplementary Data 4
Genes (7): MAP2, CLIC6, STK17A, C3orf18, PEA15, PCDHB4, CSTF3

Column: 41467_2018_6498_MOESM7_ESM.xlsx-Sheet1-Unnamed_394
Caption: (Supplementary Table 2) to identify gene-set signatures representing highly expressed cell-type-specific genes (Supplementary data **4**)  Supplementary Data 4
Genes (7): FSTL1, CENPU, SMIM29, STK38L, NDRG1, CLDN9, NFASC

Column: 41467_2018_6498_MOESM7_ESM.xlsx-Sheet1-Unnamed_395
Caption: (Supplementary Table 2) to identify gene-set signatures representing highly expressed cell-type-specific genes (Supplementary data **4**)  Supplementary Data 4
Genes (7): ST18, TUNAR, MAFG, BHLHE40, SKIL, HK1, CHRND

Column: 41467_2018_6498_MOESM7_ESM.xlsx-Sheet1-Unnamed_396
Caption: (Supplementary Table 2) to identify gene-set signatures representing highly expressed cell-type-specific genes (Supplementary data **4**)  Supplementary Data 4
Genes (7): CERK, C2CD2, TPRG1L, GLIPR2, SPINT1, TMEM123, RPH3AL

Column: 41467_2018_6498_MOESM7_ESM.xlsx-Sheet1-Unnamed_397
Caption: (Supplementary Table 2) to identify gene-set signatures representing highly expressed cell-type-specific genes (Supplementary data **4**)  Supplementary Data 4
Genes (7): TCEAL2, RPS29, INSIG1, HLA-F, TRAM2, EFCAB11, EEF1B2

Column: 41467_2018_6498_MOESM7_ESM.xlsx-Sheet1-Unnamed_398
Caption: (Supplementary Table 2) to identify gene-set signatures representing highly expressed cell-type-specific genes (Supplementary data **4**)  Supplementary Data 4
Genes (6): SLC2A3, PDLIM1, RNF19B, DSCAM, ADAMTS2, EIF4EBP1

Column: 41467_2018_6498_MOESM7_ESM.xlsx-Sheet1-Unnamed_399
Caption: (Supplementary Table 2) to identify gene-set signatures representing highly expressed cell-type-specific genes (Supplementary data **4**)  Supplementary Data 4
Genes (7): COLGALT1, ENAH, BCO1, RGS17, KCNH2, ZMIZ1, HIF1A

Column: 41467_2018_6498_MOESM7_ESM.xlsx-Sheet1-Unnamed_400
Caption: (Supplementary Table 2) to identify gene-set signatures representing highly expressed cell-type-specific genes (Supplementary data **4**)  Supplementary Data 4
Genes (7): SHROOM3, IQCF2, NRP2, CD47, SYT4, APLP1, ZNF483

Column: 41467_2018_6498_MOESM7_ESM.xlsx-Sheet1-Unnamed_401
Caption: (Supplementary Table 2) to identify gene-set signatures representing highly expressed cell-type-specific genes (Supplementary data **4**)  Supplementary Data 4
Genes (7): CNNM1, NR1D2, MCC, CASP6, TSHZ2, ABCG1, PGAP1

Column: 41467_2018_6498_MOESM7_ESM.xlsx-Sheet1-Unnamed_402
Caption: (Supplementary Table 2) to identify gene-set signatures representing highly expressed cell-type-specific genes (Supplementary data **4**)  Supplementary Data 4
Genes (7): NBEA, LBH, CPNE4, NT5DC2, STK17A, SNX9, KRT17

Column: 41467_2018_6498_MOESM7_ESM.xlsx-Sheet1-Unnamed_403
Caption: (Supplementary Table 2) to identify gene-set signatures representing highly expressed cell-type-specific genes (Supplementary data **4**)  Supplementary Data 4
Genes (7): ZNF217, GSTO1, POU2AF3, AMPD2, NDUFB11, HS6ST1, CEACAM20

Column: 41467_2018_6498_MOESM7_ESM.xlsx-Sheet1-Unnamed_404
Caption: (Supplementary Table 2) to identify gene-set signatures representing highly expressed cell-type-specific genes (Supplementary data **4**)  Supplementary Data 4
Genes (7): TIMP2, ITGB5, TTLL7, DNPH1, OPHN1, NR0B2, SLC25A29

Column: 41467_2018_6498_MOESM7_ESM.xlsx-Sheet1-Unnamed_405
Caption: (Supplementary Table 2) to identify gene-set signatures representing highly expressed cell-type-specific genes (Supplementary data **4**)  Supplementary Data 4
Genes (7): CES1, RCN1, NPTN, UBQLN2, ALOX5, KCNK16, PTP4A2

Column: 41467_2018_6498_MOESM7_ESM.xlsx-Sheet1-Unnamed_406
Caption: (Supplementary Table 2) to identify gene-set signatures representing highly expressed cell-type-specific genes (Supplementary data **4**)  Supplementary Data 4
Genes (6): SLC38A10, TLN1, HBEGF, UBTD1, MAP7D3, EPHX1

Column: 41467_2018_6498_MOESM7_ESM.xlsx-Sheet1-Unnamed_407
Caption: (Supplementary Table 2) to identify gene-set signatures representing highly expressed cell-type-specific genes (Supplementary data **4**)  Supplementary Data 4
Genes (7): GRB10, NHS, FTH1, TMPRSS2, CALR, VWA5A, FADS1

Column: 41467_2018_6498_MOESM7_ESM.xlsx-Sheet1-Unnamed_408
Caption: (Supplementary Table 2) to identify gene-set signatures representing highly expressed cell-type-specific genes (Supplementary data **4**)  Supplementary Data 4
Genes (7): ST3GAL5, RASSF8, FASN, ARRDC3, ATP6V1B2, PAPSS2, CAPN6

Column: 41467_2018_6498_MOESM7_ESM.xlsx-Sheet1-Unnamed_409
Caption: (Supplementary Table 2) to identify gene-set signatures representing highly expressed cell-type-specific genes (Supplementary data **4**)  Supplementary Data 4
Genes (7): GLIS3, ACTG1, CNN2, SHISAL1, OSBPL10, RHBDD2, JCAD

Column: 41467_2018_6498_MOESM7_ESM.xlsx-Sheet1-Unnamed_410
Caption: (Supplementary Table 2) to identify gene-set signatures representing highly expressed cell-type-specific genes (Supplementary data **4**)  Supplementary Data 4
Genes (7): UQCR11, ANO5, CAPSL, RASGRF1, EFNB2, FNDC4, KIT

Column: 41467_2018_6498_MOESM7_ESM.xlsx-Sheet1-Unnamed_411
Caption: (Supplementary Table 2) to identify gene-set signatures representing highly expressed cell-type-specific genes (Supplementary data **4**)  Supplementary Data 4
Genes (6): CLCNKA, CDC42EP1, GDA, ITGA3, JAK1, BTG2

Column: 41467_2018_6498_MOESM7_ESM.xlsx-Sheet1-Unnamed_412
Caption: (Supplementary Table 2) to identify gene-set signatures representing highly expressed cell-type-specific genes (Supplementary data **4**)  Supplementary Data 4
Genes (7): TNS1, MAOB, CBR1, HEBP1, SPAG5, PRICKLE4, MAGI2

Column: 41467_2018_6498_MOESM7_ESM.xlsx-Sheet1-Unnamed_413
Caption: (Supplementary Table 2) to identify gene-set signatures representing highly expressed cell-type-specific genes (Supplementary data **4**)  Supplementary Data 4
Genes (7): RNF157, HIF1A, KRTAP13-2, CALM1, CASP4, CLGN, ZYX

Column: 41467_2018_6498_MOESM7_ESM.xlsx-Sheet1-Unnamed_414
Caption: (Supplementary Table 2) to identify gene-set signatures representing highly expressed cell-type-specific genes (Supplementary data **4**)  Supplementary Data 4
Genes (7): AMOT, AP4B1, PTPN14, LIMCH1, PLS3, TRIM37, CLTRN

Column: 41467_2018_6498_MOESM7_ESM.xlsx-Sheet1-Unnamed_415
Caption: (Supplementary Table 2) to identify gene-set signatures representing highly expressed cell-type-specific genes (Supplementary data **4**)  Supplementary Data 4
Genes (7): SLC5A1, CASP7, PPP1R3B, PLAUR, COPRS, OSMR, DYNLRB2

Column: 41467_2018_6498_MOESM7_ESM.xlsx-Sheet1-Unnamed_416
Caption: (Supplementary Table 2) to identify gene-set signatures representing highly expressed cell-type-specific genes (Supplementary data **4**)  Supplementary Data 4
Genes (6): SH3KBP1, KCNK17, MT2A, GOLM1, IER3, DEFB134

Column: 41467_2018_6498_MOESM7_ESM.xlsx-Sheet1-Unnamed_417
Caption: (Supplementary Table 2) to identify gene-set signatures representing highly expressed cell-type-specific genes (Supplementary data **4**)  Supplementary Data 4
Genes (7): EPB41L3, NME4, OSBPL1A, TCEA1, OTOS, SVIL, C1R

Column: 41467_2018_6498_MOESM7_ESM.xlsx-Sheet1-Unnamed_418
Caption: (Supplementary Table 2) to identify gene-set signatures representing highly expressed cell-type-specific genes (Supplementary data **4**)  Supplementary Data 4
Genes (6): MYC, RPL14, ST18, NSG1, EXT1, SIPA1L3

Column: 41467_2018_6498_MOESM7_ESM.xlsx-Sheet1-Unnamed_419
Caption: (Supplementary Table 2) to identify gene-set signatures representing highly expressed cell-type-specific genes (Supplementary data **4**)  Supplementary Data 4
Genes (6): AIG1, PRMT2, NEDD4L, CFAP221, RAB12, MGST1

Column: 41467_2018_6498_MOESM7_ESM.xlsx-Sheet1-Unnamed_420
Caption: (Supplementary Table 2) to identify gene-set signatures representing highly expressed cell-type-specific genes (Supplementary data **4**)  Supplementary Data 4
Genes (7): TFPI2, TUBB6, EIF4B, CNKSR3, MATN2, TMEM107, HLA-DRA

Column: 41467_2018_6498_MOESM7_ESM.xlsx-Sheet1-Unnamed_421
Caption: (Supplementary Table 2) to identify gene-set signatures representing highly expressed cell-type-specific genes (Supplementary data **4**)  Supplementary Data 4
Genes (7): CABCOCO1, MAL2, COXFA4L2, ATP6V0A1, FBXL16, RPL37, KCTD10

Column: 41467_2018_6498_MOESM7_ESM.xlsx-Sheet1-Unnamed_422
Caption: (Supplementary Table 2) to identify gene-set signatures representing highly expressed cell-type-specific genes (Supplementary data **4**)  Supplementary Data 4
Genes (7): BIVM, NEDD9, SH3BGRL3, TNFRSF14, CEBPB, EFNA5, MUC20

Column: 41467_2018_6498_MOESM7_ESM.xlsx-Sheet1-Unnamed_423
Caption: (Supplementary Table 2) to identify gene-set signatures representing highly expressed cell-type-specific genes (Supplementary data **4**)  Supplementary Data 4
Genes (7): BAMBI, ZNF532, KCNIP2, ASS1, NDUFAF3, MADD, PDP1

Column: 41467_2018_6498_MOESM7_ESM.xlsx-Sheet1-Unnamed_424
Caption: (Supplementary Table 2) to identify gene-set signatures representing highly expressed cell-type-specific genes (Supplementary data **4**)  Supplementary Data 4
Genes (7): SPCS1, MYO1C, GLA, PARP4, APC, GEM, PEPD

Column: 41467_2018_6498_MOESM7_ESM.xlsx-Sheet1-Unnamed_425
Caption: (Supplementary Table 2) to identify gene-set signatures representing highly expressed cell-type-specific genes (Supplementary data **4**)  Supplementary Data 4
Genes (7): SLC7A8, P3H4, SLC36A4, SQSTM1, DNAH5, TLE5, CD53

Column: 41467_2018_6498_MOESM7_ESM.xlsx-Sheet1-Unnamed_426
Caption: (Supplementary Table 2) to identify gene-set signatures representing highly expressed cell-type-specific genes (Supplementary data **4**)  Supplementary Data 4
Genes (7): SPATA13, GDI1, KRTAP13-3, GNAS, NUAK2, TMSB10, SLAMF9

Column: 41467_2018_6498_MOESM7_ESM.xlsx-Sheet1-Unnamed_427
Caption: (Supplementary Table 2) to identify gene-set signatures representing highly expressed cell-type-specific genes (Supplementary data **4**)  Supplementary Data 4
Genes (7): C2CD2, NIBAN2, GRHL1, EPB41L1, AP2M1, TRAK1, KLK13

Column: 41467_2018_6498_MOESM7_ESM.xlsx-Sheet1-Unnamed_428
Caption: (Supplementary Table 2) to identify gene-set signatures representing highly expressed cell-type-specific genes (Supplementary data **4**)  Supplementary Data 4
Genes (7): HSPA13, PIK3AP1, SLC9A6, SPTB, MYH9, RAB29, TTYH3

Column: 41467_2018_6498_MOESM7_ESM.xlsx-Sheet1-Unnamed_429
Caption: (Supplementary Table 2) to identify gene-set signatures representing highly expressed cell-type-specific genes (Supplementary data **4**)  Supplementary Data 4
Genes (7): KLHL2, SMC4, MAP3K15, INA, MARCKSL1, CBARP, MAFF

Column: 41467_2018_6498_MOESM7_ESM.xlsx-Sheet1-Unnamed_430
Caption: (Supplementary Table 2) to identify gene-set signatures representing highly expressed cell-type-specific genes (Supplementary data **4**)  Supplementary Data 4
Genes (7): GLIS2, CLDN12, SSBP2, LMCD1, SNX10, TEKT1, ZKSCAN1

Column: 41467_2018_6498_MOESM7_ESM.xlsx-Sheet1-Unnamed_431
Caption: (Supplementary Table 2) to identify gene-set signatures representing highly expressed cell-type-specific genes (Supplementary data **4**)  Supplementary Data 4
Genes (7): ACSL4, NDRG1, ASIC3, SP100, CUTA, HTATSF1, IL4R

Column: 41467_2018_6498_MOESM7_ESM.xlsx-Sheet1-Unnamed_432
Caption: (Supplementary Table 2) to identify gene-set signatures representing highly expressed cell-type-specific genes (Supplementary data **4**)  Supplementary Data 4
Genes (7): DSG2, SC5D, BMERB1, IDS, ATRN, EXT1, ANKRD39

Column: 41467_2018_6498_MOESM7_ESM.xlsx-Sheet1-Unnamed_433
Caption: (Supplementary Table 2) to identify gene-set signatures representing highly expressed cell-type-specific genes (Supplementary data **4**)  Supplementary Data 4
Genes (6): SPDYC, PSEN2, APBB1IP, KCNJ2, JAZF1, PGM2L1

Column: 41467_2018_6498_MOESM7_ESM.xlsx-Sheet1-Unnamed_434
Caption: (Supplementary Table 2) to identify gene-set signatures representing highly expressed cell-type-specific genes (Supplementary data **4**)  Supplementary Data 4
Genes (6): CAMLG, ACTN4, B3GALNT2, CIAO2B, ITGA2, CCDC159

Column: 41467_2018_6498_MOESM7_ESM.xlsx-Sheet1-Unnamed_435
Caption: (Supplementary Table 2) to identify gene-set signatures representing highly expressed cell-type-specific genes (Supplementary data **4**)  Supplementary Data 4
Genes (7): COPE, DOLPP1, STX3, ARHGAP21, ZNF441, RPL7, GSTP1

Column: 41467_2018_6498_MOESM7_ESM.xlsx-Sheet1-Unnamed_436
Caption: (Supplementary Table 2) to identify gene-set signatures representing highly expressed cell-type-specific genes (Supplementary data **4**)  Supplementary Data 4
Genes (7): SELENOW, ZNF860, B3GNT5, SAA1, IFNGR1, FNDC3A, TUBA1C

Column: 41467_2018_6498_MOESM7_ESM.xlsx-Sheet1-Unnamed_437
Caption: (Supplementary Table 2) to identify gene-set signatures representing highly expressed cell-type-specific genes (Supplementary data **4**)  Supplementary Data 4
Genes (7): B4GALT1, TNFRSF10B, OGT, SEC11C, DYRK2, CTTNBP2, WLS

Column: 41467_2018_6498_MOESM7_ESM.xlsx-Sheet1-Unnamed_438
Caption: (Supplementary Table 2) to identify gene-set signatures representing highly expressed cell-type-specific genes (Supplementary data **4**)  Supplementary Data 4
Genes (7): FAP, SHISAL1, CLDN1, PPP3CB, H2AC8, QSOX1, ANKH

Column: 41467_2018_6498_MOESM7_ESM.xlsx-Sheet1-Unnamed_439
Caption: (Supplementary Table 2) to identify gene-set signatures representing highly expressed cell-type-specific genes (Supplementary data **4**)  Supplementary Data 4
Genes (7): TCTN1, G6PD, TP53INP1, CNPY2, CENPM, PCSK5, MTSS1

Column: 41467_2018_6498_MOESM7_ESM.xlsx-Sheet1-Unnamed_440
Caption: (Supplementary Table 2) to identify gene-set signatures representing highly expressed cell-type-specific genes (Supplementary data **4**)  Supplementary Data 4
Genes (7): GNG10, NFE2L1, SMN1, TEAD2, DDAH1, UBXN10, PFN1

Column: 41467_2018_6498_MOESM7_ESM.xlsx-Sheet1-Unnamed_441
Caption: (Supplementary Table 2) to identify gene-set signatures representing highly expressed cell-type-specific genes (Supplementary data **4**)  Supplementary Data 4
Genes (7): CD200, CD72, PGD, FGD6, TMEM14A, SH2D4A, GNG7

Column: 41467_2018_6498_MOESM7_ESM.xlsx-Sheet1-Unnamed_442
Caption: (Supplementary Table 2) to identify gene-set signatures representing highly expressed cell-type-specific genes (Supplementary data **4**)  Supplementary Data 4
Genes (7): MAN2A1, ACAT1, HMGN2, ZNF569, GNB3, NCOA7, TMEM98

Column: 41467_2018_6498_MOESM7_ESM.xlsx-Sheet1-Unnamed_443
Caption: (Supplementary Table 2) to identify gene-set signatures representing highly expressed cell-type-specific genes (Supplementary data **4**)  Supplementary Data 4
Genes (7): GDPD3, RPLP0, JCAD, RCOR3, TUBA1C, ADAMTSL2, FLNB

Column: 41467_2018_6498_MOESM7_ESM.xlsx-Sheet1-Unnamed_444
Caption: (Supplementary Table 2) to identify gene-set signatures representing highly expressed cell-type-specific genes (Supplementary data **4**)  Supplementary Data 4
Genes (7): ASNS, NUP210L, MTSS2, CTSW, USP51, RPS6, FGF19

Column: 41467_2018_6498_MOESM7_ESM.xlsx-Sheet1-Unnamed_445
Caption: (Supplementary Table 2) to identify gene-set signatures representing highly expressed cell-type-specific genes (Supplementary data **4**)  Supplementary Data 4
Genes (6): QSOX2, SLC44A4, CLCN3, C3, FEZ1, ZIM2

Column: 41467_2018_6498_MOESM7_ESM.xlsx-Sheet1-Unnamed_446
Caption: (Supplementary Table 2) to identify gene-set signatures representing highly expressed cell-type-specific genes (Supplementary data **4**)  Supplementary Data 4
Genes (7): USP1, RPL22L1, RNF181, NT5C3A, IL18, SLC30A8, RGS7

Column: 41467_2018_6498_MOESM7_ESM.xlsx-Sheet1-Unnamed_447
Caption: (Supplementary Table 2) to identify gene-set signatures representing highly expressed cell-type-specific genes (Supplementary data **4**)  Supplementary Data 4
Genes (7): JAG1, F11R, PIK3C2A, MR1, GK5, CNN3, SCGB1C1

Column: 41467_2018_6498_MOESM7_ESM.xlsx-Sheet1-Unnamed_448
Caption: (Supplementary Table 2) to identify gene-set signatures representing highly expressed cell-type-specific genes (Supplementary data **4**)  Supplementary Data 4
Genes (7): COL20A1, GNAS, DDAH2, TKT, FAM184A, POLD4, ABHD3

Column: 41467_2018_6498_MOESM7_ESM.xlsx-Sheet1-Unnamed_449
Caption: (Supplementary Table 2) to identify gene-set signatures representing highly expressed cell-type-specific genes (Supplementary data **4**)  Supplementary Data 4
Genes (7): BCL10, RAB32, TMEM17, SVIP, RPSA2, ING2, IL36R

Column: 41467_2018_6498_MOESM7_ESM.xlsx-Sheet1-Unnamed_450
Caption: (Supplementary Table 2) to identify gene-set signatures representing highly expressed cell-type-specific genes (Supplementary data **4**)  Supplementary Data 4
Genes (7): KLHL23, IRF6, KLHL12, CACNA1H, DUSP14, LATS2, PSMB8

Column: 41467_2018_6498_MOESM7_ESM.xlsx-Sheet1-Unnamed_451
Caption: (Supplementary Table 2) to identify gene-set signatures representing highly expressed cell-type-specific genes (Supplementary data **4**)  Supplementary Data 4
Genes (7): ANO6, NIN, ANP32E, CD46, IGLL1, APH1B, LIMK2

Column: 41467_2018_6498_MOESM7_ESM.xlsx-Sheet1-Unnamed_452
Caption: (Supplementary Table 2) to identify gene-set signatures representing highly expressed cell-type-specific genes (Supplementary data **4**)  Supplementary Data 4
Genes (6): ADGRG1, SORBS2, LRG1, ZCCHC13, CADPS, ACSL4

Column: 41467_2018_6498_MOESM7_ESM.xlsx-Sheet1-Unnamed_453
Caption: (Supplementary Table 2) to identify gene-set signatures representing highly expressed cell-type-specific genes (Supplementary data **4**)  Supplementary Data 4
Genes (6): NCKAP1, TKT, SOX5, TPSAB1, MBD4, NEXN

Column: 41467_2018_6498_MOESM7_ESM.xlsx-Sheet1-Unnamed_454
Caption: (Supplementary Table 2) to identify gene-set signatures representing highly expressed cell-type-specific genes (Supplementary data **4**)  Supplementary Data 4
Genes (6): RANBP2, REPS2, STAT6, TAS2R30, VCF2, YAP1

Column: 41467_2018_6498_MOESM7_ESM.xlsx-Sheet1-Unnamed_455
Caption: (Supplementary Table 2) to identify gene-set signatures representing highly expressed cell-type-specific genes (Supplementary data **4**)  Supplementary Data 4
Genes (6): MACC1, OR7C2, KIF13A, CEACAM5, WBP1L, VKORC1

Column: 41467_2018_6498_MOESM7_ESM.xlsx-Sheet1-Unnamed_456
Caption: (Supplementary Table 2) to identify gene-set signatures representing highly expressed cell-type-specific genes (Supplementary data **4**)  Supplementary Data 4
Genes (6): GNG4, CFI, IER3, PTEN, KRT8, ROMO1

Column: 41467_2018_6498_MOESM7_ESM.xlsx-Sheet1-Unnamed_457
Caption: (Supplementary Table 2) to identify gene-set signatures representing highly expressed cell-type-specific genes (Supplementary data **4**)  Supplementary Data 4
Genes (6): ARF4, PTAR1, PPP1R3C, DYNLT2B, MYO5B, KCNK17

Column: 41467_2018_6498_MOESM7_ESM.xlsx-Sheet1-Unnamed_458
Caption: (Supplementary Table 2) to identify gene-set signatures representing highly expressed cell-type-specific genes (Supplementary data **4**)  Supplementary Data 4
Genes (5): ANXA5, NHERF1, CAMK2B, SPTBN1, UBE2QL1

Column: 41467_2018_6498_MOESM7_ESM.xlsx-Sheet1-Unnamed_459
Caption: (Supplementary Table 2) to identify gene-set signatures representing highly expressed cell-type-specific genes (Supplementary data **4**)  Supplementary Data 4
Genes (6): SLC35G2, PJA2, SYT17, LPAR6, NPC2, FRMD8

Column: 41467_2018_6498_MOESM7_ESM.xlsx-Sheet1-Unnamed_460
Caption: (Supplementary Table 2) to identify gene-set signatures representing highly expressed cell-type-specific genes (Supplementary data **4**)  Supplementary Data 4
Genes (6): TMC4, SOWAHA, LRATD2, SOCS7, ATF5, SH3RF1

Column: 41467_2018_6498_MOESM7_ESM.xlsx-Sheet1-Unnamed_461
Caption: (Supplementary Table 2) to identify gene-set signatures representing highly expressed cell-type-specific genes (Supplementary data **4**)  Supplementary Data 4
Genes (6): CPM, TXNRD1, MYO5C, FBXO17, CELF4, NDUFB8

Column: 41467_2018_6498_MOESM7_ESM.xlsx-Sheet1-Unnamed_462
Caption: (Supplementary Table 2) to identify gene-set signatures representing highly expressed cell-type-specific genes (Supplementary data **4**)  Supplementary Data 4
Genes (6): ABR, LACC1, TMEM80, ERO1A, TOX, PRDX1

Column: 41467_2018_6498_MOESM7_ESM.xlsx-Sheet1-Unnamed_463
Caption: (Supplementary Table 2) to identify gene-set signatures representing highly expressed cell-type-specific genes (Supplementary data **4**)  Supplementary Data 4
Genes (6): GNE, TPM4, SPRYD3, SDC2, BMF, SYNGR4

Column: 41467_2018_6498_MOESM7_ESM.xlsx-Sheet1-Unnamed_464
Caption: (Supplementary Table 2) to identify gene-set signatures representing highly expressed cell-type-specific genes (Supplementary data **4**)  Supplementary Data 4
Genes (6): WHAMM, IER2, RASSF5, TP53I11, CDR2L, IGFBP5

Column: 41467_2018_6498_MOESM7_ESM.xlsx-Sheet1-Unnamed_465
Caption: (Supplementary Table 2) to identify gene-set signatures representing highly expressed cell-type-specific genes (Supplementary data **4**)  Supplementary Data 4
Genes (6): YWHAZ, HNRNPAB, VIL1, PFN2, ASS1, ERICH5

Column: 41467_2018_6498_MOESM7_ESM.xlsx-Sheet1-Unnamed_467
Caption: (Supplementary Table 2) to identify gene-set signatures representing highly expressed cell-type-specific genes (Supplementary data **4**)  Supplementary Data 4
Genes (5): RHOQ, GUCD1, HLA-DMA, SDK1, BEX2

Column: 41467_2018_6498_MOESM7_ESM.xlsx-Sheet1-Unnamed_468
Caption: (Supplementary Table 2) to identify gene-set signatures representing highly expressed cell-type-specific genes (Supplementary data **4**)  Supplementary Data 4
Genes (5): SCN9A, TMEM65, ABHD4, IKBIP, CERS6

Column: 41467_2018_6498_MOESM7_ESM.xlsx-Sheet1-Unnamed_469
Caption: (Supplementary Table 2) to identify gene-set signatures representing highly expressed cell-type-specific genes (Supplementary data **4**)  Supplementary Data 4
Genes (5): ANO6, CST3, CBX3, SHTN1, TST

Column: 41467_2018_6498_MOESM7_ESM.xlsx-Sheet1-Unnamed_470
Caption: (Supplementary Table 2) to identify gene-set signatures representing highly expressed cell-type-specific genes (Supplementary data **4**)  Supplementary Data 4
Genes (5): IGFBP3, TNFAIP3, PNMA2, MAGED2, B3GNT5

Column: 41467_2018_6498_MOESM7_ESM.xlsx-Sheet1-Unnamed_473
Caption: (Supplementary Table 2) to identify gene-set signatures representing highly expressed cell-type-specific genes (Supplementary data **4**)  Supplementary Data 4
Genes (5): ASPH, SLC12A7, PLCB1, TXN, LITAF
